Gene lists read by software from the paper's tables and supplementary files (Rummagene). Names were converted to human gene symbols, whatever the organism studied; row order is not kept.

Genes (32): ABCC4 AFAP1 ATF3 ATF4 ATF6 BAG3 BCL10 BCL2 BCL2L1 CCBE1 CCNB1 CCNE1 CDKN1A CDKN1C CENPF CHST4 CYP1A1 CYP1B1 DDIT3 DUSP1 GADD45A GADD45B GAPDH HSPA6 JUN MAX MCM3 MET NFKBIB PIGM RASSF6 TOP2A
Column: bjc2011546x3.doc-0-Gene_Symbol
Caption: Click here for additional data file

Genes (47): ABTB1 BAG3 BAMBI BCCIP BCL10 BLOC1S2 CD40 CDKN1A CDKN1C CRY2 CSRNP2 DAPK3 DEDD2 DUSP1 DUSP8 EFNA1 ELK4 FOS FOSB GADD45A GADD45B GADD45G HINFP JUN LIN37 MLF1 NFKBIB OSGIN1 PGF PIM2 PMAIP1 PPP1R15A RAD9A RASSF1 RASSF6 SERTAD1 SESN2 SNAI1 SNIP1 SOCS1 SOCS7 TICAM2 TNFRSF10D TNFSF9 TSPYL2 TXNL4B VASN
Column: bjc2011546x4.xls-Sheet1-Unnamed_4
Caption: Click here for additional data file

Genes (54): ANAPC13 ATM BCL2L1 BRCA1 CARD10 CCNF CDCA3 CDCA4 CDCA7 CDK1 CTPS2 DDX10 E2F2 EEF2K ETV6 FAT1 FBXO5 FOXN3 FOXO1 FUT8 ID1 IL1RAPL1 IRS1 JARID2 MAP3K1 MAP3K5 MCM3 MCM6 MET MTSS1 MYEOV NFIB POLA1 PSRC1 PTEN PTPRK PUM2 RBM25 REPIN1 RUNX1 SLX4 SMAD3 SMAD6 SPRED2 SPRY1 STK24 STK3 STK39 TGFBR2 TLE1 TOP2A TRIM33 XRCC5 ZFHX3
Column: bjc2011546x4.xls-Sheet1-Unnamed_7
Caption: Click here for additional data file

Genes (40): ABL2 ALDH2 ATF3 BAG3 BEX2 CCBE1 CENPT CES2 CHTF8 CRYAB CYP1A1 CYP1B1 CYP4F11 DDIT3 DHDH DNAJA4 DNAJB1 DNAJB2 DNAJB4 DNAJB9 DNAJC3 GSTT1 HERPUD1 HSP90AA1 HSPA1A HSPA1B HSPA6 HSPB8 KCTD13 MOB3C MYLIP NAT9 PLEKHO1 PLPP5 PTGS2 SAT1 SELENOS SERPINH1 SLC3A2 SLC7A11
Column: bjc2011546x4.xls-Sheet1-Unnamed_14
Caption: Click here for additional data file

Genes (46): AFAP1 AGAP1 ARHGAP10 CENPF CEP135 CEP192 CHST4 CHSY1 CLASP1 DAAM1 DNAH2 EHBP1 EML4 EXT1 FAT1 FLNB FMNL2 GPHN KIF11 KIF15 KIF18A KIF20B KLHL9 LAMA5 MACF1 MECOM MKLN1 MTSS1 MYH10 NDC80 NIN PAFAH1B1 PDS5B PIGM PIGU PLEKHA7 PTK2 SLC25A13 SLCO3A1 SVIL TNS3 TRIOBP TRRAP UNK USP9X WAPL
Column: bjc2011546x4.xls-Sheet1-Unnamed_17
Caption: Click here for additional data file

Genes (29): ABCC4 AFAP1 ATF3 ATF4 ATF6 BAG3 BCL10 BCL2 BCL2L1 CCBE1 CCNB1 CCNE1 CENPF CHST4 CTNNB1 CYP1A1 CYP1B1 DUSP1 GADD45A GADD45B HSPA6 JUN MAX MCM3 MET PIGM RASSF6 SNAI1 TOP2A
Column: bjc2011546x5.doc-0-Unnamed_0
Caption: Click here for additional data file

Paper: PMC3261668
